Paper: PMC13593818
Source: Rummagene, which extracts columns of genes from supplementary tables. Genes are given as human symbols even where the study used another organism, and not in the table's order.

Column: Table1.xlsx-Table_S2-Table_S2_Hub_Genes_in_the_EBV-Associated_Module_ME2
Genes (71): NRAP, TAS2R4, MYL1, NKX6-2, C13orf46, LRRC37A, ZSCAN21, MEOX2, GALNT16, HPCAL4, RAG1, GRIN2B, C3orf70, CMPK1, MADCAM1, PDZRN4, SLC25A48, ADH1B, ATP1A2, NEXMIF, SLIT3, LCA5, CHST9, SLCO1A2, HAS1, CSMD2, CFAP46, SLC47A1, SLN, TBX15, TVP23C-CDRT4, FGF13, NEB, AXDND1, MAGED4, PADI4, KRT32, NXPH3, LCE3C, TNNC1, CLECL1, LRRN4CL, SLC18A2, DES, PLGLB2, AXIN2, PCDH8, LBP, CBARP, PPP1R9A, ZFP42, RAB6C, DDX4, FLRT3, P2RY14, ROBO4, FRAS1, SIK1, SIX2, WNT9A, RSPO1, MOB3C, CMYA5, PCLO, PPM1E, ZNF667, CCDC144A, LIX1, MYO1A, CHODL, MYH7

Column: Table1.xlsx-Table_S3-Table_S3_Hub_Genes_in_the_CPAP-Associated_Module_ME1
Genes (104): GYG2, SERPINB3, S100A12, PPFIA4, TCN1, CEL, DNAJC28, HMGN5, CIMAP2, AMY1C, PLEKHG4B, METTL27, FCRL6, NEFM, VSIG8, PHYHIP, TTC39A, ACP3, CACNB1, NR1D1, GALNT13, HPGDS, LBX2, AGAP4, AIRE, PGLYRP4, OTOA, CRISP3, GNG4, SLC23A3, TMPRSS5, KRT6C, SMIM10L2A, RNF224, ARHGAP40, SFTA2, NGEF, OR2A7, RFX3, PRSS50, CPA4, RNF223, SWI5, MAJIN, GPR37L1, SCN3B, GLI2, BSCL2, CYP2C19, MSX2, KRT31, KRTDAP, AIF1L, S100A7, ANKRD37, GDPD2, RHOXF1, STN1, LRATD1, RBP1, LRRC51, ANKRD31, OSCP1, SLC49A4, CIART, RUSC2, RPRM, EML5, SCD, LGI3, SH3GL3, EIF5AL1, FLG, AHNAK2, B3GNT4, KRT40, SERPINB4, WNK4, WNT7A, CAMK2A, TLL2, TCF7L2, RBM11, SLC16A9, DSG1, FOLR3, CES3, ASPNAT, TADA3, ZNF578, TMEM236, CALML4, SERPINB11, SYT15, KRT33B, EGF, GPAT3, ZACN, IYD, RNASE7, ARG1, VSIG2, B3GNT8, SEMA3B

Column: Table1.xlsx-Table_S4-Table_S4_Hub_genes_in_the_EBV-associated_module_identified_by_KME_0_6_and_GS_0_3_criteria
Genes (35): NEXMIF, CBARP, AXIN2, NEB, P2RY14, NKX6-2, PPP1R9A, MAGED4, WNT9A, FRAS1, CHODL, SLIT3, C3orf70, CSMD2, TNNC1, SLC25A48, ZNF667, AXDND1, FLRT3, FGF13, GALNT16, CFAP46, ZSCAN21, MEOX2, SLC47A1, SLCO1A2, CMYA5, DDX4, PDZRN4, ROBO4, HPCAL4, GRIN2B, PCLO, RAB6C, RSPO1

Column: Table1.xlsx-Table_S5-Table_S5_Hub_genes_in_the_CPAP-associated_module_identified_by_KME_0_6_and_GS_0_3_criteria
Genes (45): GNG4, ANKRD31, OSCP1, SH3GL3, LGI3, KRT40, STN1, NEFM, SLC49A4, ACP3, RNF223, PRSS50, WNT7A, LRATD1, ARG1, SCD, CPA4, GPR37L1, PHYHIP, AHNAK2, EML5, RHOXF1, CYP2C19, NR1D1, IYD, RUSC2, VSIG2, SEMA3B, KRT33B, CES3, CRISP3, GALNT13, SERPINB11, SLC16A9, PGLYRP4, SERPINB3, OTOA, MSX2, B3GNT8, AIF1L, RPRM, DSG1, RNF224, B3GNT4, EGF
